Paper: PMC4979702
Gene lists read by software from the paper's tables and supplementary files (Rummagene). Names were converted to human gene symbols, whatever the organism studied; row order is not kept.

Column: ECE3-6-4731.nxml--Unnamed_0
Caption: The aligned sequences from four cpDNA fragments of 11**2**  Variable positions of cpDNA fragments were detected in Chinese Ostrya speciestrnL–trnF (944 bp)Haplotypes4C1C2C3C4C5C6C7C8C9
Genes (7): C6, C5, C4A, C9, C7, C2, C3
